Gene lists read by software from the paper's tables and supplementary files (Rummagene). Names were converted to human gene symbols, whatever the organism studied; row order is not kept.

Genes (575): DYNC1I1 CELSR1 UNC79 FRMD4A PYROXD2 OSBP2 DLGAP2 SYT1 APTX NKAIN4 CAPN9 ZFP14 FARP1 CATSPERB HLCS SPIRE2 ZNF420 RORA REXO5 CNNM2 DOCK2 ZRANB3 PITPNC1 CLNK CPEB4 ANXA13 DSCAML1 CDK19 AGPAT4 PTPRN2 STAU2 SKAP1 DAAM1 TRAPPC6A EPHB2 NCOR2 SRGAP2C KIF21B XRN1 THRB NCOA2 DOCK3 LMO7 RIGI TDRP SPECC1 LYRM2 SUCLA2 IQSEC1 FADS2 SCAMP1 ZBTB7C SH3D19 KIF2A NELL2 SIL1 GRAPL GOLGA8M AOPEP FHOD3 BMERB1 PDCD10 MAP1B BCKDHA PAPSS2 BACH2 MGAT4C FGGY BCAS4 TPGS2 FAM53A CCDC171 FHIP1A TYW1 ALK DOCK9 LTBP2 NFE2L2 NKPD1 LAMA3 FBXL13 ZFPM1 ATG7 ARFGEF3 PKNOX2 EGFR GPR78 LRR1 INVS ZBTB20 ST8SIA6 TNRC6B TNIK NLGN1 CROCC2 ERG PAX5 DNAH8 ADAMTSL1 ASAH2B FAM107B RUNX1 CNTNAP2 RNGTT ADGRE3 MYO1E DNMT3A ADGRG7 CCDC59 CORO2B FSTL4 LSP1 IGSF21 KLHL3 PI4K2B RIMS1 CADM2 USH1C DNAH3 RBPMS NPIPB9 KIF5C PLD1 ZNF793 TMEM117 RALGPS1 CACNA2D3 ZHX2 LRFN4 SETD9 ATL1 KIAA0825 AIG1 FAT2 HMCN2 SLC6A3 GRAMD4 HCN4 IPO11 TLL2 MGAM KCNB1 ULK4 THSD4 DPP6 FXYD2 HIP1 SYNPR AKAP6 OR9A4 C3orf49 KCNIP4 NKX2-1 CEP112 JAZF1 CLYBL FHIT TMEM178B MPP7 ATP9A UGT1A1 USP6 CD226 MTSS1 ACVR2B CCDC149 CPB2 KCNAB1 PLXNA4 CCDC3 HS3ST1 EPHB3 RPH3AL BSN BTBD9 SEPTIN9 VAT1L TPPP NGEF WNK2 ANKS1A ACSL6 CEMIP GSG1L2 ACADSB CPEB2 TRPC4 SPNS2 RANBP17 ALDH1A2 GYPA JAKMIP2 LIMCH1 DLG1 LTBP1 INPP4B LRP1B IQCJ MBNL2 ZSWIM9 PAG1 PGCKA1 LMX1B POLR3B THOC7 PSG3 LRRC37A3 STAB2 CACNA2D2 FBXL18 ANKS1B APBB2 RMDN1 CSMD2 ZNF763 CDK14 TSPOAP1 ADGRV1 SPATA16 CARMIL1 CENPP KCNT1 C1GALT1 PTPRG TRAPPC9 CACNG2 ZDHHC11B HDAC4 SGCG ZNG1A GRIK4 ESR1 MAML3 CARD8 ZNF280D BOLL OTUD7A TBC1D22A KLF13 ANO6 FARS2 GYPB RXRA IQGAP2 LYRM4 C21orf58 CLVS1 FNDC3B RAP1GAP2 FBXO32 ARHGEF10L CCDC196 NBEAL1 DSE CCT6B ASS1 CAMK1D FSIP1 PCP4 ADAMTS2 TMTC2 SNAP91 KAT6B ATP6V1H RBAK PAQR5 ZMIZ1 TNFRSF19 VASH1 PLCG2 TANC1 KALRN HDAC9 TOGARAM2 MX1 CADPS SNORC ACTR3B PTPRS ENPP6 TLN2 KIAA0319L KATNAL2 TWIST2 DIXDC1 ERICH1 UPK3B LAMA2 SVIL FCGR2B LOXHD1 SLC6A11 PDE1B GRM6 RBAK-RBAKDN CCDC148 TMEM108 SMIM20 TSNARE1 HS3ST5 SLC12A7 RELL1 DGKI DENND2B PLEKHM3 ARHGEF28 OXR1 RABL2B B3GALT5 STK32B ZNF286A MAML2 MSRA PSG6 CDH13 TSPEAR ERI2 SHISA6 MVB12B TTBK2 GALNT18 RIPOR2 SLIT1 PLCB1 CA13 RB1CC1 DSCAM QKI TSPAN18 ACOX3 ZNF208 GLIS1 KCTD16 WNT7A RFTN1 CAMK2B MEGF11 PARG PLAC8L1 ENTREP2 TPK1 KCNIP1 GMDS OSBPL10 SPOCK1 AGAP1 DGKG UNC5B ZNF232 LRIG1 PHF11 USP44 LSAMP SSBP2 SPATA13 ITPKB MAP4K5 CASZ1 KSR2 CACNA1B RIC8B PACS2 ZNF285 MRPL23 MYL3 ZNF830 ZBTB25 PLEKHH2 LHFPL2 CYP19A1 BDKRB2 MARK4 SIAH3 VAV2 PPM1L PIPOX CPED1 STK39 CDC73 NDUFB9 DIP2C SLIT2 TTC28 GARNL3 SPTLC3 OSBPL1A INSR PTH1R TCF20 ENOX1 FCGR3A ERC2 XIRP2 MUC4 ZNF675 GRIP1 ABCA3 MCF2L TRERF1 COL23A1 TWIST1 XRCC4 ASPN ZNF492 SGCD CPNE4 TRHR CHFR PPM1H PRKCA CDH23 RAD51B ARRB1 ABCC8 MAPK10 KLHL29 PRELID2 NAALADL2 CDKAL1 ATXN7L1 NECTIN1 DCLK1 EXOC4 AKAP5 TMPRSS2 SMARCA2 RASA4B XKR4 DOCK1 NAV2 RADIL PC CCNG2 MAD1L1 GSAP SIPA1L1 LINGO1 TTN RBBP8 NRP2 CNTNAP3 SLC22A8 VRK2 PHACTR2 RARB CCDC146 ZNF114 ZNF333 CEP128 PHACTR1 CDK6 ATR TBC1D28 DDB1 CHST11 ZSCAN5A ITGA9 BRSK2 TP53I11 GATB CBFA2T3 CRHR1 TXNL1 FBXO36 FOXN3 SLC35F1 TMEM116 SLC35F4 PAX7 COQ8A SERINC5 KCNQ5 KIF26B ROBO2 BCL2 SSBP3 CFAP20DC CPNE3 LEF1 AUTS2 DOCK10 CPA6 NUTM2D CLMN SEMA3E ZDHHC11 SPTBN1 ZNF233 RBFOX3 ZNF235 ATXN7 ATXN1 CTNNA3 PPP1R1A FBN1 EIF2B5 GALNT9 ACOXL GALNT10 SEZ6 TKFC CPQ NKAIN3 CALD1 SYNE1 C4B UGT1A10 BDH2 JAKMIP1 MAGI2 SMURF1 RPS29 TSPAN9 RSPH10B2 SLC9B2 MRPS22 FBXW4 REC114 SCN5A HS6ST3 CUX2 ANO4 ANKRD6 GPA33 CPLX2 DAB2IP CGNL1 FAM3B CREB5 MBP MUC5B STEAP1B ROCK1 SRGAP3 RAPGEF4 WDR7 CDH4 COL5A1 SPSB4 NEK10 MTUS2 CACNA1A CFAP46 LMO1 CPZ STRC DPY19L2 SH3PXD2B AASDH PRKG2 GRM8 GRIK3 NPIPA1 TP73 SORBS1 TBC1D26 CPVL ANTXR1 MROH2A ADARB2 C11orf65 PLCE1 NRXN3 KCNMA1 LRRIQ1 CALN1 TRPC7 MECOM PATJ LRFN2 TMEM150C GAS7 ICA1L ZFHX3 ST3GAL3
Column: 41467_2021_25215_MOESM4_ESM.xlsx-b-catenin-induced_intragenic20h-Unnamed_12
Caption: control cells with normal β-catenin expression (Fig. 4c). Constitutive origins were defined as showing **1**  Supplementary Data 1

Genes (581): AUTS2 FARP1 FNDC3B RABL2B KIF2A TRHR MARK4 IQCJ FAT2 CEP128 C4B KCNMA1 MUC5B RARB SLC35F4 CTNNA3 STAB2 GOLGA8M MGAM GSAP CHST11 KCNIP4 NKAIN4 NBEAL1 LAMA3 SMURF1 JAKMIP2 RBFOX3 TMEM117 ZNF420 CACNA2D3 AIG1 SPIRE2 GRAPL TSPOAP1 LMO1 NPIPA1 DDB1 NGEF MYL3 AASDH GARNL3 HIP1 NELL2 SPTLC3 IQSEC1 KCNQ5 ZFP14 ZNF285 DLGAP2 PLEKHH2 TMPRSS2 CPA6 STK32B TPK1 AKAP5 PYROXD2 CELSR1 BCAS4 ANO4 ACOXL MECOM LTBP1 KLHL3 TLN2 EIF2B5 XRN1 RIGI LRRC37A3 APBB2 DCLK1 CCNG2 PDE1B SLC6A11 CREB5 NPIPB9 ROBO2 SETD9 GYPA ATG7 STRC ICA1L PLXNA4 IQGAP2 LRRIQ1 LTBP2 OSBPL1A STAU2 ARHGEF10L LEF1 C1GALT1 LIMCH1 PAQR5 THSD4 SNAP91 GPA33 UNC79 RBAK DNMT3A LSP1 CEMIP ESR1 FADS2 CCDC146 PKNOX2 OSBP2 CUX2 TP73 SOD2 CPNE3 RMDN1 TWIST1 RFTN1 CA13 CCT6B THRB SSBP2 MSRA KAT6B ATP9A USH1C CACNA2D2 UNC5B SLC35F1 LHFPL2 CHN2 TLL2 FGGY SCAMP1 DNAH3 CPNE4 FCGR3A MAP4K5 PATJ ZNF333 BACH2 SH3D19 GALNT18 BRSK2 VAT1L DAAM1 ADGRV1 COL5A1 LRR1 ZNF208 IGSF21 RIMS1 ATL1 ABCC8 TYW1 ANKRD6 ROCK1 NECTIN1 GRIP1 DOCK10 CPVL DAB2IP ACOX3 POLR3B THOC7 ULK4 CCDC171 NCOA2 LRP1B DGKI TMEM108 BDH2 ALDH1A2 SLC9B2 KIAA0825 STK39 MSMB TP53I11 TSPAN9 JAKMIP1 CATSPERB INSR ANKS1A ACADSB XIRP2 SPTBN1 ADAMTS2 FAM107B DLG1 CAPN9 PI4K2B SLC12A7 CRHR1 RPSA2 FHIP1A TOGARAM2 FBXL13 CLNK RSPH10B2 KCTD16 CENPP CACNG2 PPM1L NRXN3 PRKG2 TKFC CPEB4 CACNA1A FXYD2 ENOX1 PITPNC1 PLCG2 PAG1 SEZ6 GYPB AGAP1 AKAP6 ZDHHC11B FAM53A PDCD10 ZFHX3 CCDC148 TMTC2 BCKDHA PAPSS2 RELL1 ACSL6 CHFR MAML3 MX1 SMIM20 GRAMD4 CPQ LYRM2 ZMIZ1 HMCN2 ZNF763 ZNF280D SPSB4 PHF11 MVB12B CADPS CLMN SEMA3E WDR7 TNFRSF19 CALN1 DOCK3 ERICH1 LSAMP COL23A1 GLIS1 ENPP6 TBC1D26 SHISA6 ALK VAV2 ZFPM1 CARD8 PARG SLC22A8 PLD1 FHOD3 ZRANB3 BMERB1 ZNF675 TRPC7 ITGA9 DSCAM RALGPS1 DIXDC1 CADM2 ZDHHC11 FAM3B ZBTB20 FSTL4 SPECC1 KIF26B ASS1 FARS2 ZNG1F XRCC4 HS3ST5 ST3GAL3 CCDC3 ZSWIM9 ANXA13 DGKG FBXO32 FBXL18 GALNT9 ASAH2B CDK6 GALNT10 KCNT1 USP44 ZNF233 INPP4B CDK19 FBXW4 PCP4 SSBP3 UGT1A10 MAPK10 ZNF830 ATXN7L1 ITPKB LRFN4 RAP1GAP2 RAD51B RIC8B FCGR2C CPED1 MCF2L GRM6 ASPN CALD1 CACNA1B BCL2 PC MAD1L1 VRK2 HDAC4 CAMK2B MEGF11 RIPOR2 FRMD4A TSNARE1 DSCAML1 TANC1 CNTNAP3 KALRN DIP2C RADIL PTH1R KIF21B CFAP46 GRIK4 ZNF658 ENTREP2 BTBD9 SPATA13 XKR4 HCN4 CEP112 SKAP1 ZNF793 ATXN7 NAALADL2 LRFN2 CPB2 TPGS2 TNRC6B ZBTB25 CLYBL MAP1B CAMK1D EGFR CCDC59 ERI2 RASA4B CARMIL1 MBP SORBS1 AOPEP FHIT STEAP1B ACTR3B MTSS1 MPP7 PRELID2 CASZ1 WNK2 TNIK ERC2 NRP2 PRKCA SPOCK1 SUCLA2 SVIL ST8SIA6 OSBPL10 ANKS1B KCNAB1 JAZF1 LMX1B CDH4 KIF5C ABCA3 ATXN1 DOCK9 MTUS2 MAGI2 ZHX2 APTX ADAMTSL1 HS3ST1 GPR78 PSG6 ZNF492 GRM8 UGT1A8 ADGRG7 SRGAP3 ARHGAP11B SPNS2 KSR2 ANTXR1 C3orf49 KLF13 CNNM2 CDK14 LINGO1 TRAPPC9 CCDC149 TMEM178B FSIP1 KATNAL2 CLVS1 USP6 CPZ FBXO36 C11orf65 SNORC EPHB3 RXRA FOXN3 MGAT4C TSPEAR BOLL LMO7 SCN5A RBAK-RBAKDN SERINC5 VASH1 PAX5 TBC1D28 DPP6 CFAP20DC PLAC8L1 PACS2 CYP19A1 TRPC4 CDC73 DOCK2 NCOR2 SIAH3 SYT1 CNTNAP2 SH3PXD2B ATR OXR1 NKX2-1 SIL1 QKI NEK10 CPLX2 CORO2B TTC28 INVS CBFA2T3 CSMD2 KCNIP1 BDKRB2 ARFGEF3 IPO11 DNAH8 MUC4 B3GALT5 TMEM116 PALM2AKAP2 NKAIN3 UPK3B NDUFB9 ZNF235 ADARB2 MBNL2 IQCJ-SCHIP1 ERG BSN OTUD7A SGCD DYNC1I1 KLHL29 PIPOX FBN1 DOCK1 TCF20 EPHB2 SRGAP2C ARRB1 CDH13 DPY19L2 RORA MROH2A MRPS22 ATP6V1H WNT7A ACVR2B PGCKA1 GATB SIPA1L1 HLCS GRIK3 PTPRN2 CDKAL1 SLIT1 KCNB1 HDAC9 ZNG1A MAML2 CD226 PHACTR2 RBBP8 TWIST2 SLC6A3 ARHGEF28 RB1CC1 CPEB2 AGPAT4 EXOC4 SLIT2 TBC1D22A DSE LAMA2 TSPAN18 PLEKHM3 RUNX1 CDH23 RPH3AL ZNF286A RNGTT MYO1E ADGRE3 LYRM4 PPP1R1A PLCB1 LRIG1 REC114 TXNL1 ZSCAN5A CCDC196 PPM1H MRPL23 HS6ST3 PAX7 GMDS SPATA16 NUTM2D C21orf58 PLCE1 KIAA0319L TDRP FCGR2B PHACTR1 DENND2B ANO6 ZBTB7C TMEM150C TPPP RPS29 SYNPR SMARCA2 SGCG NKPD1 OR9A4 PTPRG GAS7 TTN NAV2 NFE2L2 PSG3 TRERF1 TTBK2 COQ8A RBPMS NLGN1 LOXHD1 ZNF114 PTPRS ZNF232 TRAPPC6A RAPGEF4 CGNL1 SYNE1 RANBP17
Column: 41467_2021_25215_MOESM4_ESM.xlsx-b-catenin-induced_intragenic20h-Unnamed_13
Caption: control cells with normal β-catenin expression (Fig. 4c). Constitutive origins were defined as showing **1**  Supplementary Data 1

Genes (514): ZDHHC11 SLC9B1 C11orf21 PTH1R KIAA1614 ZNF585A CCDC30 GJB3 IQCK CRTAC1 KCNK12 CCDC33 ADARB2 TNNT2 ALDH8A1 ATXN7L1 WSCD1 PPARG C16orf89 PRKAR1B WIPF3 GJA4 CRISPLD2 TMEM68 JPH3 NMNAT2 CASZ1 HIF1AN LRRC43 RASGRF2 PCDHGA4 SEPTIN9 ASS1 MMP15 ABRAXAS1 NAV1 ART1 RALGPS1 GUCA1A PDE4B TMEM64 SPRN SLC35D2 ZNF385C ANO7 PIPOX ARPIN-AP3S2 PCDHGB4 MATN3 CNTNAP3B PTPN5 KLHL3 BMP8B RAB11FIP4 ROBO2 PDE2A TPO KDM4A DFFB SRGAP3 CDR2 BOLA2 BMAL1 ADRA1D HS6ST1 CATSPERT NOXA1 FOXN1 ETNK2 VASH2 PCDHGA5 CORO2A PCDHGA10 SEC14L3 PCYT1A BIN1 C21orf58 NEURL1 SLIT1 STRA6 TBCA PLA2G10 APBA2 KANK3 DMGDH GALNT9 BCKDHA TTC34 RIPOR2 PCDHGA1 NUTM2A POLD3 SKAP1 TVP23C GSN CPT1C AP1B1 RXRA THSD4 ATP6V1C2 NOTCH1 GGACT PCDHGC4 CACNA1B HCN4 MYO1E AVL9 UPK3B RBM27 VSIR OXCT2 AQP1 COL6A1 ELAVL3 ASB2 XNDC1N ADGRB1 VIPR1 ZNF280D MUC5B CDH3 RSPH10B LAMA3 SMPD3 SMIM14 PCDHGA11 KCNK13 STAB2 ARSG KCNH8 RAP1GAP2 DGKG MYLK3 PCDHGA2 SORCS2 KNOP1 TMEM63C LRRFIP1 MEGF11 CHD7 PKD1L2 FABP6 ADCY5 LOC441239 CNNM2 MMP20 TSPEAR MB CCDC92 PTPN7 NIM1K HSD17B3 CCZ1 CEP85L ZDHHC22 NEXN CAMK2B RHCG PCDHGA8 STIM2 ARPIN TMC5 DENND1C FRMD4A VAV2 C9orf152 BANP EIF3H TSPOAP1 DNAH17 VWF MYO7B GXYLT2 CDRT4 ADCK1 NIBAN3 XXYLT1 GOLGA8B TPD52L1 EIPR1 GNG4 TMOD1 NTN5 NIBAN2 GOLGA7B FBXW10B THTPA OSTM1 PHF2 ZBTB45 TM6SF2 RYR1 TTBK1 POLD1 SULT1A4 PCDHGA7 MYO5B SERGEF HOMER2 USP17L7 NRXN2 MCMBP DIRAS1 CROCC2 RPH3AL WASHC2C PPP1R1A MYO7A C16orf95 ERICH6B PCDHGA3 ANKRD36B EPAS1 FER1L5 TTYH1 VWA5B1 RFX2 PTPRS MAPRE2 CD36 CDH23 VAT1L KIF21B CLN6 HNF1A RAB27A CABP1 KCNJ5 ANO10 PSTPIP1 KLHL30 DNM1 NELL2 GRIN2C SPIB TOGARAM2 GRK1 CAMTA1 OSBPL1A RSRC1 TYW1 ACOT11 UTP23 SMIM12 PCBP3 FIBCD1 ABCC6 SLC26A5 ZFHX2 PCDHGA12 FLACC1 PCDHGB1 C1orf167 SEMA5B ZMYND12 MAD1L1 SCN4A IGFN1 DRD3 SSR1 PCDHGB3 COL9A2 NEB GLB1L3 GOLIM4 ZDHHC14 NPIPA5 NCOR2 SLC23A2 DCANP1 ZNF223 RUNX1 VASH1 PDE1B ARHGEF40 NDRG2 ELF5 STK32C SCART1 TVP23C-CDRT4 BTBD9 DISP3 CD300LG PLA2G4E PDE8B MARK4 DLGAP2 HMCN2 HAP1 KIAA1549 IL2RB SEZ6 TMEM178B IRF8 SLC41A3 FCGR2B NOSTRIN ADCY7 FBXO25 DOK7 RASD2 SIL1 ENTPD8 TPPP NSG1 EPS8L3 CELF4 MROH2A RASIP1 TLE2 CSF1R ZNF273 CA5A NTN1 SPTB TNRC6B CEACAM1 GLIS1 GARNL3 MORF4L1 MCTP1 AGAP2 BCO1 CDH15 CACNA1A SLX1B CALHM2 KIF1A PLXNB1 BCL2 TIFAB FCGR3A FRMPD1 CCDC3 PIK3AP1 DOC2B LOC400499 RYR3 BOLL CALHM1 INPP5D SLC9A3 SLCO2A1 OBSCN WNK2 DNAI3 USH1C EDEM2 VIT PCDHGB6 PTAFR PLXNC1 RIN2 CNTNAP2 INKA2 LRRC37A CACNA2D3 TCF20 FA2H KRT82 GRIN1 PAX5 TP73 MUC4 RAMP1 STEAP2 EPHB3 RBFOX3 KCTD18 TMPRSS9 MSH2 KCNQ1 COL26A1 LHFPL2 MECOM CCDC73 AK5 ARL17B TRAPPC6A PCDHGB2 PNMA8B PALM GSTM5 FNTA CYGB BRSK2 PNKD EPHA10 SYT7 RPGRIP1 TRAK1 NDE1 SGO2 CRHR1 BMERB1 CPLX2 JUP FAM178B TSPAN32 PCDHGA6 RHCE EPHB2 ZFP14 KCND2 KAZN SLC4A1 CNTNAP3 CNR2 ZDHHC11B ALX4 GOLGA8A RAP1GAP PODN GRIP1 CFAP20DC CDKAL1 VAX2 ERC2 POU4F3 TMEM255B HVCN1 SIRPB1 PRCD SLC6A13 TRPV4 RAP1A TICRR ST3GAL3 ADCYAP1 NKPD1 FHIT CBFA2T3 MYEOV PCSK9 CAGE1 PBLD RHBDL3 FAM228A TTBK2 USP6 GLT8D2 CETP C11orf65 ALDH4A1 DDAH1 FAM120B ITGAD EIF2B5 NECTIN1 CFAP92 PCDHGC3 EYS GRM4 HAPLN4 WIZ BPI LEMD1 MUC12 FBLN1 PCDHGA9 CKAP4 SLC2A9 KCNT1 TIE1 EPB42 DPP6 TMEM45B MRC2 CATSPERB OTOA PCDHGC5 KCNG2 MRPL23 TRPV3 FOXN4 SLC35F1 SH3PXD2A TRPC7 SLC51A MYH11 EFCAB5 AP1G2 BEAN1 SULF1 ZNF232 LHX6 CTNNA1 MOXD1 ZBTB20 PDE4DIP CHFR PCDHGB7 SLC22A23 ZFPM1 CSMD2 DIP2C ADAMTS2 CDK19 TPH1 NOL4L CLRN1 ELL2 BSN SLC12A7 SMAD4 TIAM2 SCUBE1 TJP3 ABCG8 RASA4 ARK2C LMX1B DNAH10 ALG1
Column: 41467_2021_25215_MOESM4_ESM.xlsx-b-catenin-induced_intragenic16h-Unnamed_12
Caption: control cells with normal β-catenin expression (Fig. 4c). Constitutive origins were defined as showing **1**  Supplementary Data 1

Genes (524): SMAD4 RBM27 GUCA1A FER1L5 FCGR3A DCANP1 NRXN2 BOLL PCDHGA7 AGAP2 BTBD9 PCDHGA1 GSTM5 TCF20 SORCS2 RIPOR2 TMEM255B LHX6 NMNAT2 PODN TMEM178B BCL2 TM6SF2 APBA2 CHFR FNTA DLGAP2 ZNF273 TNRC6B UPK3B SMIM12 PSTPIP1 KANK3 DOK7 LHFPL2 DDAH1 MSH2 KCNG2 DPP6 GNG4 CFAP20DC HNF1A MYO5B GRIN2C PHF2 FCGR2B ABCC6 ARPIN-AP3S2 SEZ6 RHBDL3 GOLIM4 NPIPA5 TTYH1 DMGDH ZMYND12 EYS TOGARAM2 KCNQ1 DIP2C PTAFR KLHL3 RASSF5 MYH11 HYDIN PBLD GARNL3 KIF21B TMPRSS9 BIN1 STRA6 SLC35F1 CDH23 COL26A1 NIBAN3 PRCD PCDHGC4 FRMPD1 PNKD CPLX2 CFAP92 NTN1 TRAK1 CTNNA1 CAMTA1 PCDHGA6 PCDHGA9 EPHA10 TPO NOMO2 ADCK1 NDRG2 GOLGA8A RAB27A NUTM2A TTC34 EIF3H PCDHGC5 TPTE CELF4 COL9A2 PTPN5 GLIS1 GSN POU4F3 SPRN ZFHX2 KRT82 SLCO2A1 AK5 FA2H ETNK2 ZDHHC22 EPS8L3 CNNM2 ERICH6B CDH3 CEP85L PDE4B BPI XXYLT1 MROH2A MMP15 PCDHGA5 MEGF11 ALDH4A1 NIBAN2 TMEM64 NTN5 RASA4 NBPF14 KAZN RHCE C21orf58 DNAH17 SSR1 ARSG RAMP1 KNOP1 ADGRB1 ITGAD CALHM2 DNAH10 VWF AQP1 PCDHGA4 TSPEAR CRHR1 RYR1 TIE1 HMCN2 VAX2 MCTP1 GRIP1 GRIN1 ST3GAL3 CAGE1 MARK4 PCDHGB7 PAX5 SPTB DFFB WIZ CDH15 ZDHHC11 TMEM45B EFCAB5 TPPP CACNA1A ZNF223 TICRR CORO2A VAV2 CATSPERB MUC12 GOLGA8B ROBO2 KCTD18 HOMER2 SLC6A13 SCUBE1 MYO7A OTOA NDE1 ASS1 SULF1 RXRA RPGRIP1 C11orf65 WSCD1 SCN4A DIRAS1 SLC2A9 CATSPERT PCDHGB1 TRAPPC6A SLC35D2 ZNF385C NSG1 IL2RB PDE1B BOLA2 ASB2 VAT1L SYT7 BMP8B STIM2 BANP C16orf89 LRRC43 SLC12A7 CD36 ANO10 THSD4 RSPH10B PRKAR1B PCDHGB2 PCDHGA11 FBXW10B SLC23A2 C9orf152 SEC14L3 TYW1 ADCY5 GJB3 JUP PPARG RPH3AL MYO1E STEAP2 DNM1 NEXN PIPOX TVP23C CBFA2T3 BEAN1 CNR2 DRD3 USP17L7 DENND1C MYEOV ANXA8L1 IRF8 ZFPM1 PLXNB1 GOLGA7B ATP6V1C2 PCDHGB4 RASIP1 PCDHGA3 CNTNAP3B WNK2 TRPC7 GJA4 FAM178B SLC9B1 MAPRE2 ALG1 EPPK1 EIPR1 ZFP14 PDE4DIP KIF1A TTBK1 CLRN1 MORF4L1 TMEM68 CKAP4 THTPA EIF2B5 KCNT1 TVP23C-CDRT4 CA5A STK32C C11orf21 NEURL1 GLB1L3 OXCT2 PCDHGB3 NCOR2 TPH1 DOC2B ARL17B SLC51A CSMD2 ABRAXAS1 PCDHGB6 WASHC2C HAPLN4 MYLK3 UTP23 NOL4L KCNK12 VASH2 RAP1A PNMA8B OSTM1 ARHGEF40 MATN3 TIAM2 BMERB1 SH3PXD2A LAMA3 SLX1B TSPOAP1 ZDHHC11B SRCIN1 PLXNC1 CEACAM1 PTPN7 CAMK2B TMC5 NOTCH1 TRPV4 SERGEF ANKRD36B KCNJ5 TLE2 AVL9 CCDC30 PCDHGA8 RSRC1 GXYLT2 PALM MCMBP ALDH8A1 CABP1 BCKDHA AP1B1 MOXD1 PCBP3 HCN4 LRRC37A FLACC1 DNAI3 ALX4 KCNH8 TBCA CASTOR2 LMX1B USH1C LEMD1 GGACT MUC4 NEB NECTIN1 MAD1L1 VASH1 PDE8B RYR3 FAM228A FOXN4 ZNF585A CSF1R OSBPL1A KDM4A FBXO25 ELF5 CDRT4 ZDHHC14 RALGPS1 CACNA1B TMOD1 HOMEZ CRISPLD2 LRRFIP1 SKAP1 ZBTB20 NBPF15 ERC2 NAV1 BCO1 FOXN1 NIM1K NOSTRIN POLD3 ADCY7 ADARB2 ZBTB45 ABCG8 CACNA2D3 ZNG1F SLC22A23 C1orf167 PTPRS INPP5D RHCG VIT PCDHGC3 BSN BMAL1 SRGAP3 JPH3 PCSK9 TPD52L1 MECOM COL6A1 PPP1R1A KIAA1614 SLC41A3 BRSK2 SMIM14 TSPAN32 SLC4A1 PLA2G10 HS6ST1 PTH1R FHIT AP1G2 RAP1GAP2 ARHGAP11B SLC26A5 GALNT9 C16orf95 CNTNAP2 SEMA5B CNTNAP3 SLIT1 CALHM1 ADAMTS2 KCNK13 VWA5B1 VSIR EDEM2 ARK2C RBFOX3 USP6 RASD2 CLN6 CD300LG PIK3AP1 SLC9A3 ADCYAP1 PKD1L2 SGO2 SPIB HVCN1 MMP20 CCDC73 ATXN7L1 RAP1GAP ZNF232 ASAH2B HSD17B3 TRPV3 SIRPB1 ELL2 WIPF3 STAB2 SULT1A4 PLA2G4E CCDC3 ADRA1D NKPD1 DISP3 FIBCD1 PCYT1A SMPD3 RFX2 HIF1AN PDE2A FCGR2C CETP RIN2 MUC5B EPHB3 EPB42 KLHL30 CCDC33 TNNT2 IGFN1 ANO7 TTBK2 FRMD4A FBLN1 CRTAC1 CDK19 ART1 KIAA1549 TYW1B TJP3 RUNX1 ENTPD8 CDKAL1 EPHB2 IQCK GRM4 ACOT11 CCZ1 PCDHGA2 ELAVL3 HAP1 GRK1 NOXA1 RASGRF2 FAM120B CYGB MYO7B CPT1C DGKG TIFAB PCDHGA10 MRPL23 CASZ1 CCDC92 PCDHGA12 NELL2 TP73 FABP6 ZNF280D TMEM63C RFLNA EPAS1 CHD7 CDR2 RAB11FIP4 OBSCN MB MRC2 INKA2 VIPR1 POLD1 KCND2 GLT8D2 SIL1
Column: 41467_2021_25215_MOESM4_ESM.xlsx-b-catenin-induced_intragenic16h-Unnamed_13
Caption: control cells with normal β-catenin expression (Fig. 4c). Constitutive origins were defined as showing **1**  Supplementary Data 1

Paper: PMC8363664
